Paper: PMC3930702
Source: Rummagene, which extracts columns of genes from supplementary tables. Genes are given as human symbols even where the study used another organism, and not in the table's order.

Column: pone.0089284.s005.xlsx-Sheet1-Gene_Symbol
Caption: Candidate gene hits from the secondary confirmation screen are listed in descending order of NF-κB luciferase reporter activation. The Z primes of the first and second runs of the screen were 0.72 and 0.62, respectively. The negative and positive controls in are in red.(XLSX)  Click here for additional data file
Genes (54): A2M, ABCC1, ACADL, AFAP1L1, APOC3, ARHGAP1, ARPC1A, C1S, CARD14, CCDC6, CDC25B, CILP, CPM, DDX18, DDX41, DDX6, DNAAF4, DSC2, EBP, EEF1G, FASN, FASTK, FBXL4, HERC6, HNRNPA0, JADE2, LPL, MAVS, NR4A1, NRSN2, PAK2, PGBD3, PHLPP1, PITX1, PPM1A, PPP1R3B, PRKACA, RAN, RASGRP3, RELA, RIGI, SENP2, SMARCAL1, SOS2, SPOUT1, SRP9, STARD3, SYMPK, TBX21, TCF7, TFB2M, TIRAP, TNFRSF10A, USP33
